Gene lists read by software from the paper's tables and supplementary files (Rummagene). Names were converted to human gene symbols, whatever the organism studied; row order is not kept.

Genes (5): TRPV2, TRPV4, TRPA1, TRPM8, TRPV1
Column: fphys-08-01040.nxml--Channel
Caption: Owing to the high expression levels of TRPA**1**  Roles of TRPA1, TRPM8, TRPV1, TRPV2, and TRPV4 channels on chemotherapeuty-induced peripheral pain in experimental animalsTRPA1TRPM8TRPV1TRPV2TRPV4

Paper: PMC5733463
